Paper: PMC9539435
Source: Rummagene, which extracts columns of genes from supplementary tables. Genes are given as human symbols even where the study used another organism, and not in the table's order.

Column: fonc-12-970613.nxml--Gene_symbol; fonc-12-970613.nxml--Ensembl_ID
Caption: Next, we calculated the risk score of each patient based on the coefficients ( **Table 1**)  The coefficients of 5 RBP-related mRNAs by the multivariable Cox regression analysis in the training cohortENSG00000088926ENSG00000165140ENSG00000010379ENSG00000182379ENSG00000134222
Genes (5): F11 FBP1 NXPH4 PSRC1 SLC6A13
